Paper: PMC11266186
Gene lists read by software from the paper's tables and supplementary files (Rummagene). Names were converted to human gene symbols, whatever the organism studied; row order is not kept.

Column: Table_1.xlsx-Table_A2-Gene
Genes (2464): STRN NOP56 CRYBG1 FCN1 NUCB2 LRPAP1 NDRG1 ARHGEF1 TKT PSMD11 PLAUR TUBB3 HNRNPA2B1 MBNL1 CPNE2 SET SPTAN1 RASGRP4 GANAB SUPT16H CPPED1 RPL7A SEMA4A CTBP1 HK2 HPRT1 TMED5 RBM4B OLA1 CLIC5 ACADVL HINT3 RASGRP2 DCUN1D1 VIM SRC HNRNPAB PET100 EIF4A3 GART TSFM DDX46 DDX5 PSMF1 CFL1 ERCC6L HSDL2 KPNB1 MRPS7 DAP SPARC S100A11 TMCO1 ACADM KLC1 PAPOLA KPNA4 CHP1 BRD4 LSM2 TPM1 GET3 PLXNC1 UBR7 VAMP3 CD36 TNPO1 TPM3 LACTB2 RPN1 MYO18A P2RX4 CD163 EIF2B1 CSNK1A1 STK39 GIMAP1 IPO7 UBA1 AIFM1 SEC61A1 NFKB1 IL1RN DYNC1LI1 HMGB1 TFCP2 PPIL4 VSTM1 S100P TOMM70 PITPNB PFKP AIF1 FCGR2C SNX3 TALDO1 CD53 TCERG1 BOLA2 TAOK2 POTEJ MAN2B1 ACO2 GYS1 PDXK EEF2 LMAN2 TSN MAP1S NUP107 NIBAN1 ELP1 RAB11B XRCC4 RABL6 MYG1 TOP1 PBDC1 PDCD4 CRAT LRRC59 CCDC88B MCM7 FES UFC1 RPIA SNX12 EEFSEC TMEM87A CA2 DPYSL2 ANXA4 CEBPB TPM2 KIF5B HLA-DQA1 ANXA2 CSRP1 LYPLA1 RBM17 CCAR2 SF3B4 TES USO1 CYB5B SUMO3 EMC1 EIF2B2 RPL30 TMED10 RUFY1 UBE2M HBG1 IFT25 SMARCC1 TRA2A ARFIP1 LSP1 LIMS1 RABGAP1L CKAP4 ZC3HAV1 ACTN2 SPI1 ANP32B PHB2 RPL35A GNA14 PRKAR1A CERT1 CPNE3 CST3 MAP2K3 ARHGAP17 NLN LSM8 COPS5 IPO9 PLIN3 SLC25A1 ILF3 TMEM160 PACSIN2 RBM14 GMPPB PTMA FKBP4 FBP1 CSDE1 ERAP2 VPS18 COMT IDH1 ITGB1 BID DOCK11 STK26 PRRC1 TMX4 PPP6R3 DOK2 DDX39A GATAD2B RPS3A PRKDC SUCLG1 GGA3 ATIC TGFB1 TIMM44 XPO1 COX5A PTPA CASP3 PGD AKR1B1 HADH XPNPEP1 SMS VAMP8 CSNK2A1 SCPEP1 FSCN1 MCTS1 GIT1 SERPINA1 STK4 EMB APOH STAT6 TRAPPC8 TUBA4A SNRPA HSPH1 JUNB TRIP12 PNPLA6 HEBP1 PSMB8 MLEC NAXE IFI16 PRMT5 DEFA1 PSMD6 PTGES2 CAND1 BTK SH3BGRL COXFA4 DAD1 ANP32A SEPTIN2 RABGGTA F11R DNM2 RANGAP1 UFM1 MAPK14 BICD2 HNRNPA3 ERLIN2 FXR1 SNAPIN HNRNPR RAC2 PPIL1 DYSF TNPO3 CYCS GLRX3 CHCHD3 NNT NDUFS2 DNAJC7 CSK CPVL ADA RDX SERPINB9 RPS6KA1 HMGB3 ATP6V1H RIN3 CSTF2 PPP1R18 PLAA EEF1B2 NPTN RPA2 APAF1 EIF5 CTSB ALDH16A1 RPL14 IARS1 CTSC SKP1 EMD DPP9 ICAM1 HAT1 DECR1 NUFIP2 MOB1B TUFM FGG DR1 DDX17 PRDX2 SUPT5H FKBP2 RPL11 CCDC12 PLCB3 UBE2I TMED8 TUBB HNRNPH2 CHERP CXCL8 HSD17B12 VSIR TBXAS1 RPL35 SNX17 RAB3GAP1 TPP1 HNRNPD PKM CNP ACP3 HM13 RPL5 FUCA1 GSPT1 LGALS3BP CAB39L OXCT1 METAP2 EIF3F RAB43 RPS18 PTK2B TWF2 ADD1 VTN APOBEC3B CSF2RA CMPK1 GSN RAP1GDS1 MTREX RPL21 CNN2 HBA1 TXNRD2 STK10 MSH2 ATP5PD DYNLL2 PRKAA1 XPOT PLRG1 ENO1 APOBEC3C RANBP2 MAPKAPK3 RNF213 APLP2 YWHAH LCN2 RPL26 SRP14 TACC1 GPX1 RO60 BCL7C DNAJC8 TOLLIP SLC25A11 RPS15 LARP1 CLC FKBP5 RMDN1 SMARCC2 TCEA1 COPS3 SNRNP70 PPP3CA PTPN1 LACTB XRN2 CYFIP1 HSPA5 RPS12 SNRPD1 SAMM50 RALA RAB27A MIF ANTXR2 SRP68 SKAP2 TCP1 APP SNRPB CES1 ADISSP DNM1L SBDS CD109 NDUFB11 HLA-A ALDH9A1 ACTG1 AGFG1 UBTF LNPK PTPN18 EEF1A1 SF3A1 TRA2B RPL32 TCIRG1 SUGT1 COPZ1 DPY19L1 NAXD LAMTOR2 PCMT1 SH3GL1 SIGLEC14 NUP210 TPI1 NUP88 PPP1R7 THOC5 CAPRIN1 WDR11 SEPTIN9 MTA2 SASH3 MPO SAR1A HTATSF1 KTN1 CISD1 CD93 RALB MDH1 TMEM109 ARL3 ESD GHITM ATP2B4 SLC25A6 SORL1 CRYZ MAGOH HECTD3 TIPE2 ALOX5AP RPL34 NXF1 EIF3M CCDC124 LDHA MNDA NCK1 ZYX OSTC MCM5 NUP62 CIAPIN1 MRPS35 IK BZW1 STXBP2 RHOA AP1S2 RAE1 PRRC2C CASP1 IRAK4 ALDH1A1 EPB41L3 RNASE2 NDUFA9 ACOX1 IKBKG CHD4 IRF2BP2 CNBP RBBP4 SCP2 FLNB CAST REEP5 SF3A3 EHD1 SLC25A20 ACAP2 H1-4 G6PD ACSS2 SLC25A3 RPL28 ENSA STAT5A CNOT1 SH3GLB2 CTNNBL1 GBP1 SNRNP200 GAR1 PLEK ATP6V1G1 MCEMP1 TRAM1 CWC15 HMBS CHMP2A THEMIS2 LRRC25 GMDS LDHB SLC35A4 RRAGA PLEC OSBPL8 STRAP ANXA5 MAPK1 DNAJC9 RPLP2 NUTF2 NCF1 RSL1D1 FUS GIMAP1-GIMAP5 SPRYD4 STX11 SNAP23 HNRNPA1 SORD NT5C2 TIA1 ZC3H4 VDAC3 VPS29 ACTN4 PABPN1 PDAP1 ADAR PUF60 ALDH3B1 CBL SH3GLB1 SLC39A7 NASP LMNA CD63 PTPN11 GTF2I TRAP1 SUMO2 MCM3 DNAJB11 CAPN2 HLA-B RAB6A MRI1 ADAM9 EPB41L2 TPM4 POR WASHC4 FNTA UBAP2L CA1 ENTPD1 RPL37 PHPT1 OSBP PRDX3 ANXA7 PSMC2 SGTA APEX1 STK3 EIF4A2 ERLIN1 HCK GABARAP VPS36 SYNGR2 LAMP2 RNF40 PARK7 SLC75A1 PPP1R12A ITIH4 PLBD2 GLG1 SRI PTPN2 SRM VNN2 MANF GNAI2 RRP12 YWHAE FGD3 PRPF40A LHPP DIP2B PPIA PITRM1 HINT1 PSTPIP2 RPN2 ADGRE5 IMPDH1 MAN2A1 PPP1CB PTPRC PFDN2 NEMF RAB5B UQCRQ ABHD14B NUP37 SUCLG2 STRN3 KCTD12 NACA FKBP15 GNB2 RAB37 PSMB2 RNASE6 TOR4A YTHDF3 CREB1 NCOA5 CUL2 PCYOX1 PACS1 VAMP5 COX14 PTMS ANXA6 BUD31 CD180 DNAJC5 MYO1E IDH2 NIBAN2 GNPDA1 WAS EML2 ISOC1 SEC22B ETF1 ARPC3 RPLP0 OGT LYAR SFXN1 MAPRE1 EP300 AZU1 PGK2 TXNL1 HSP90AB1 CHMP4A S100A10 PEA15 STT3A OGDH EWSR1 PF4V1 PITHD1 NPM1 SORT1 NDUFB10 PLCG2 AP2A1 LTA4H ATP5IF1 STAM2 PAK2 SERPINB1 USP48 CDK5RAP3 GNAS RAB14 KPNA3 PDIA4 NDUFV2 NDUFB9 STMN1 PSMD10 EIF1AX CYBA FLT1 TLN1 BRI3BP NUP205 PBRM1 CARS1 RPL24 RPS10 GAS7 AIMP2 ACOX3 PITPNA AFP RPS5 HEXB HDAC1 HNRNPF AKAP13 IL16 SEPTIN11 ARPC1B DDX3X LSM12 TNFAIP8 ENOPH1 PIK3AP1 ACSL1 SEPTIN7 ESYT1 NCBP2 PRDX6 H1-5 PSMB3 NDUFA11 EIF5B HRNR CTBS CCT7 DARS1 EIF5A RPS13 HP1BP3 NME3 CLTA UBE2V2 EHD4 MTAP UQCRC2 ANP32E RBM22 PPP4R3A PKN1 GLA NBEAL2 CCT5 RAD23A ITGA2B ACTG2 TUBAL3 NDUFAB1 ATP1A1 CBX3 HMGA1 LGALS1 NDUFA6 ILK STAT1 QSOX1 CAPN1 HARS1 COPG1 NIT1 HLA-DRA CDV3 NHLRC2 PECAM1 GGCT ARGLU1 LUC7L DCTN2 BPI SERPINB10 CD48 EVI2B ATP5PO PPP3R1 NCKAP1L PDIA6 HADHB RCSD1 HTATIP2 AP2A2 PRRC2A CAMK1 AKR7A2 RAB32 DLD H1-3 GSTZ1 HLA-C PLSCR1 PPP1CA CAMP RPL10A RPL8 MSN S100A12 SGSH ARHGEF2 ERH SNRPD2 UBA6 PFN1 USP9X IFI30 ARHGAP45 TF RAC1 CISD2 NUP133 VAT1 PGM1 AHCYL2 TCOF1 ELAVL1 SUN2 DPP3 CARD16 DNPEP H1-0 IL1A UBA7 MCM6 AP2M1 SDHB DCXR HOOK3 CPT2 LPCAT3 SRSF4 EEF1G RTF2 ATP5F1A ESYT2 PRAM1 ALDH2 SYNCRIP PRPF8 DIABLO SERF2 SYK SSR4 VTI1B EIPR1 PDHB SAMSN1 BIN2 RPL13 TGOLN2 CDIPT FARSA CD44 PSMC6 APPL1 DNAJC10 ADSL RB1 FLII DNAJC3 OSBPL11 CEMIP2 ARPC5 TSG101 SEC23A CDC37 H3-7 CD82 AKR1A1 NME1-NME2 CTSS CLINT1 TMED7-TICAM2 RPA1 CCT3 VCP HSPA4 CDC42 MT-CO2 WBP11 SACM1L S100A8 RAD50 LAP3 COX7A2 RPS6 SRSF2 PNN INPPL1 NSF ATG7 BST2 GLRX NT5C FGL2 ETFB CC2D1A WAPL ARHGAP4 TMT1A SNCA EIF4B NIT2 COMMD7 SEC31A RAB10 PRDX1 TXNDC17 NBN ADSS2 RBM39 RUVBL1 PSME2 PTPRJ STX4 SERBP1 RAB8A RPS16 SF3B2 PHYKPL ELOC OCIAD1 HSPA9 SRRM1 DBNL FEN1 ACP1 RAN HK3 RPS17 RPS6KA3 MTMR14 SNRPG HK1 H2AZ2 NPLOC4 RBM25 CYRIA TYMP KRT9 HMGN3 RBM3 WDR44 TSPO ATP6V1B2 SSB NDUFA13 CD47 PARP1 NARS1 GOLGB1 EEF1D IMPA1 LCP2 SAE1 LYZ HSPA1B EIF2S2 MX2 EPHX1 ABRACL HNRNPM PTBP3 POLD3 NMNAT1 CALR PPM1A PLOD1 RPL13A SSR1 RBM12 DNAJC11 CETN2 CRNKL1 COX6C ZNF185 CSE1L RPS9 LUC7L2 H1-10 DAGLB EFTUD2 PRTN3 COX5B TAP1 ILF2 FAH RUVBL2 PXN HACD3 WNK1 NIPBL RPS4Y1 EIF3B RABEP1 RPS11 COPB2 ARHGDIA SNRPA1 PPP2R1A RNH1 IGBP1 SPPL2A MOB3A ECH1 RPS3 NPC2 PSAP EIF2A KRT6A GDI2 PARP14 PSIP1 UFL1 PAICS NDUFA8 FYB1 SKIC3 BCAS2 APIP MYO1F PSMD14 ABCF1 SH3BP1 CCAR1 STX12 HDLBP BLMH SH3KBP1 PLEKHO2 PSMC1 TOP2B DNAJB1 IQGAP2 CEBPD PAFAH1B3 HLA-DQB1 ATL3 YWHAG WDR1 UQCRB PGAM5 ASAH1 ACTN1 UBA2 ARPC2 PIN4 IL18 HNRNPUL1 SRSF7 SF1 COPS2 CANX WDR5 HCLS1 STIM1 FKBP8 ITGAX NAGK SAFB2 DDX42 CNOT3 APBB1IP HMOX1 PTPRE CSTB GSS WDR91 LIMD2 AK2 RPS24 CYRIB PPID PURA EDF1 NR2C2AP TECR ACIN1 PRKAR2A PSMC5 CACYBP YWHAZ PRPF6 TUBA1B BRK1 XRCC6 RAB13 EXOC5 RSU1 MLKL RAD21 CBX1 NAMPT DOCK2 SCAF4 CD74 YBX1 DHX15 FLOT2 SSRP1 ARF4 PAIP1 SMARCE1 AP1G1 SULT1A4 SEH1L PRKCA SMARCA5 HDHD2 PYGL KRT1 SSBP1 PCBD2 GRN RGPD3 HNRNPA0 ARFGEF1 NEK9 SIGMAR1 RPL15 PEBP1 IGSF6 SEPTIN6 SPN CDC73 UBE2L3 SLK C1QBP HYOU1 COTL1 ETFA ACAT1 GIGYF2 PPIG MAP4K4 RGS10 NUMA1 STIP1 ARF3 RAF1 CEBPE MYL12B BNIP2 GMPR2 EXOC4 PAK1 ATAD3A CCDC88A KRT74 ALDH6A1 EIF3L ACOT9 MYOF IGF2R INPP5D PIK3CG SON SMC1A ANKRD44 LYN GTF2F2 NSUN2 AGL AGPS NQO2 MPEG1 RPS14 P3H1 TPP2 SHMT2 STOM CLTB TOMM40 ARHGAP25 DENR PPP4C CD14 PRKCSH GFPT1 CCDC22 LMNB2 ATOX1 HNRNPH3 RAB6D CLIC1 DPM1 RASAL3 BAZ1B GIMAP8 USP39 GOT1 TLE3 H2BC21 SYNGR1 TBC1D9B UBE2E2 CAPG PYM1 DYNLL1 WDR82 CCDC93 GARS1 CTSA STT3B EFHD2 CTAGE1 VPS35 RTCA UPF1 UQCRH NAP1L1 ARHGAP18 SLC30A1 ATP1B3 SIGLEC7 OPA1 ARF5 POLR2C HNRNPCL1 SRPRA RBKS ARAP1 DOK3 DOCK10 RBM8A FN1 CZIB SCAMP1 NAGA FLNC PRKCD RPS8 TARDBP ERP29 BECN1 CIAO1 MFAP1 ARL8B GOT2 TBCA DPP7 COX4I1 ADD3 RPS27L PSMD9 ATP6V1A ATP6V0D1 RIPOR2 FCAR ETFDH MAPKAPK2 ARRDC1 MTCH2 PSMD8 HSD17B4 TBL1XR1 HSD17B11 WASHC5 SFPQ ARPC4 THBS1 SAP18 SHTN1 PSMA5 GSR BACC1 BLVRB IKBKB TRIR RAP2B GDI1 CROCC2 SEC61B ITGB3 PXK EIF4G1 PLD4 PPIH FCGR1A MRPS27 VDAC2 TRAPPC11 RNMT NOLC1 ALDH3A2 PAFAH1B1 GBE1 PSMD5 SNX1 GLTP ECHDC1 HUWE1 NIPSNAP3A LANCL2 VPS26A PPIF SCAMP4 PNP KDM1A NONO PF4 MYO1G NCF2 PPM1B GLO1 ACOT7 FLNA CKAP5 CAD ATP6V1E1 SPCS2 PAPSS1 HSPE1 BSG CALD1 MCM4 TXN DUSP3 GSTP1 SF3A2 CRLF3 HSPA8 DDT UTRN GGA1 ELOB CCDC6 FTH1 ROCK1 CSTA RAB8B ICAM3 SCAF1 GTPBP1 HMGN1 PIP4K2A ARHGDIB ARCN1 PDCD6IP ITSN2 COPE FUNDC2 GORASP2 VPS35L CNOT10 NLRC4 S100A6 TPR GPD2 HMGN2 ME2 BPNT1 PADI2 RPS27 MCM2 EEA1 HGS FH BIRC6 UBLCP1 RCOR1 GNB4 RPS15A ZC3H18 GPX4 GALNS MOGS GUSB SPTLC1 GRIPAP1 ARRB2 ELANE PARVG PPP2R5E EMILIN2 TXNRD1 OTUB1 PDE12 DLGAP4 SCRN1 LYST EPB41 YWHAQ H1-2 KRT10 SMU1 BAG1 SF3B3 NRM HNMT WDR41 LRRC47 RHOG TRAPPC2L GOLGA3 CHID1 NMT1 RNASET2 PRPS2 PEX14 BAX RBP7 DKC1 CASP8 COPA CBFB STK38 AP3D1 NEDD8-MDP1 CDA MEFV FERMT3 CCDC47 GNAQ HDAC2 TMA7 RPS25 VCL PSMA7 A2M RAB35 FARSB PDS5A ARRB1 ATP5F1B CIRBP ELMO2 ANKFY1 PPA2 SNRPB2 UBQLN2 ECPAS CHMP2B STAT3 SMARCA2 NCBP1 SPTBN4 TSPAN14 CPSF7 IARS2 GMIP PYGB BAZ1A OSBPL9 RAVER1 PCBP2 CPSF6 SCAMP2 DLAT PSMB10 NAPRT CELF2 PHB1 RPL23A ATP2A3 RNASE3 OXSR1 EPS15 RPL3 TMX1 DIAPH2 PEPD COMMD8 SLC44A1 SRSF3 GSDMD EIF3D PCYT1A STX5 LAMTOR3 CLIP1 SH3BGRL3 PCTP C3 ALDH4A1 ADK SPTBN1 MX1 ARID1A ACSL4 EXOSC7 ARHGAP27 RPL4 HIBCH PFDN5 ALG3 CCT8 U2SURP KRT14 EXOSC8 PSMC4 C11orf58 SIRPB1 MARK2 STAG2 TMEM205 DOCK8 PGLS SRPRB TDRD7 YWHAB PABPC4 VPS26C COX7C MESD TLR2 ALOX5 DDX21 SNRPC THRAP3 NUDT16L1 RPL27 EEF1E1 KRT2 PPHLN1 SLC27A3 ATP5PB ARHGEF7 GAA PTGS1 AFG3L2 SCARB2 STK24 RPA3 EIF6 EML4 DBI ALYREF LAMP1 SAMHD1 SSR3 EML3 HLA-DPA1 SAFB HNRNPDL TRIM21 CYC1 MEGF9 SDF2L1 NPEPPS RGS14 RAB3D ABR CUX1 H2AC25 G3BP2 LETM1 EVL HLA-DRB3 CDC50A EIF4G2 SDHA PUDP GPCPD1 HNRNPK AHNAK CYB5R3 TUBB6 HEBP2 PPP6C ANO6 OAS2 GRK2 PICALM AHCYL1 BCAP31 VAV1 XPO7 CAPZB HMGN4 PPP1R9B KBTBD11 HPCAL1 HSP90B1 SRSF1 RPL31 ERC1 EIF3J DAZAP1 TSNAX RANBP1 LRRFIP2 GNAI3 SERPINA3 THOC2 TFG CD151 ATXN2L GET4 FGR AHSG LGALS8 TMED4 UGP2 SEC24C PIK3R1 SDCBP EIF4A1 MAP7D1 CUL3 ASL MVP HLA-DRB4 EMC2 ASH2L CAT EPS15L1 PCNA GALNT2 UBE2D3 TUBB4B NSFL1C UQCRFS1 M6PR COPS6 ATP13A1 HSP90AA1 ALDOA DPAGT1 RPL6 RHOB PFDN1 RPS20 H4C1 PRDX4 LCP1 EIF3A ATP6V0A2 ANXA1 BTF3L4 LARS1 SMARCA4 CORO1B GRPEL1 PSPC1 HLA-DMB CD38 MGAT1 ATP6V1C1 CFP COMMD3 ANKRD13A SEC24D TMED2 CBX5 NAA15 TXNDC12 NFE2 NUP155 SRPK2 TMEM43 LGALS9 FAF1 FRYL SMCHD1 AP3B1 IFT27 RAB21 SAP30BP EXOSC2 FUBP1 TOM1 TFAM MYL6 CMAS NDUFB5 PSMB7 PPP3CB LPCAT2 NDUFB7 GOLGA2 SYNE3 BLVRA DNAJA2 MICAL1 DRG1 VPS26B CLEC12A CD33 COX6B1 LY75 SF3B5 TPK1 PSMA3 TOR1AIP1 STAT5B THOP1 BAG5 FIS1 PTPN12 SPART SUMO1 IDH3B ITGB2 KYNU GIMAP4 OSTF1 H3-4 HDGF RBX1 CUL4A FLOT1 CAP1 ATP5MF-PTCD1 ECHS1 VPS13C PRKAG1 BCAT2 PADI4 DEF6 SIRPA GAPVD1 RAB44 KYAT3 AGA LSM6 HADHA CCDC43 GTF2F1 BCL10 PDHA1 RNPEP USP15 GLUD1 VCAN TMX3 PDCD10 DHRS7 SP100 EIF3I PLPBP ARF6 CELF1 TLR8 CPNE1 FCER1G S100A4 LASP1 LSM7 MARCKS TM9SF2 HNRNPL GPS2 RPL22 ACAT2 ATG3 ATP5F1C RAB31 ABCF2 PREX1 RER1 TPT1 CPT1A GLOD4 CALM3 RPL7 RPS27A RPS10-NUDT3 SARS1 TKFC SRRM2 LANCL1 CTSZ ETHE1 PPIB TBCB AHSA1 NCEH1 GNA13 GRB2 ACLY NUP93 ATP11A MAX FNBP1 RHOT1 VDAC1 DCTN6 TST GOLGA7 ZC3H15 PRKCB HSD17B10 ANPEP TIAL1 FAM120A DCTN1 ITGAL ECI1 QDPR KIAA0930 ACTL6A PDS5B ACAP1 GPS1 DLST VASP LRRFIP1 CAMK2G PSME1 POLE3 PIK3C3 CTSG ITPR2 RBBP7 MARS1 SPTLC2 RPL12 H6PD BRD3 SLC25A12 CUTA CORO1A PFDN4 NDUFS4 BZW2 EMP3 EPRS1 TM9SF3 RELA FMNL1 DDX39B NDUFS1 PABPC1 RPS6KA4 PSMD4 ELMO1 FAM107B HEXA PGAM1 PSMD13 CD9 SLC25A24 TRIM28 TMEM33 APOBR UBE2N RNF20 DYNC1H1 PSMB6 WDR26 DDOST SURF4 IQGAP1 SRP72 RRAGC SERPINB8 PDIA5 KHDRBS1 MACROH2A1 FGB NAPA DDX1 ASAP1 GRHPR DEK PSMD1 PCLO NHERF1 APMAP SEC63 LTF LILRB3 CHMP6 U2AF1 HIP1 GAPDH ARHGAP9 VPS4B TRAPPC5 SRRT NOMO2 NMI SLC2A3 SMNDC1 CYBC1 PCBP1 CD302 HBB SIGLEC9 SERPINB6 NECAP2 ATP6V0A1 RACK1 HVCN1 DNPH1 KCNAB1 ACO1 PSMD12 ATP2A2 RAD23B REL CD300A NDUFA10 MGST1 EXOSC9 IRF5 EIF1 DERA FDX1 PPP1R10 GSTK1 ARMC8 BCAP29 PLBD1 SULT1A1 PTTG1IP OGFR SWAP70 PPP5C DIAPH1 CHMP1A KCNAB2 EIF2S3 SEC23IP IDH3A RPS2 HNRNPU PYCARD ITGA4 CAPZA2 SLC16A3 LUC7L3 ADH5 RAP1B CHMP4B RPL18 DDX23 MAPK3 ALB NRBP1 CLTC MMRN1 PIN1 PLXNB2 TRIM25 CAVIN2 UBXN1 PLXDC2 SOD2 CCT6A ACTR3 HMGN5 STAT2 DNAJB6 SLTM PGM2 GBP2 ASPH NUDT21 SRSF5 CORO1C MYH9 NPEPL1 PA2G4 C2CD5 EIF3G HFE EDC4 DDB1 CWF19L1 DYNC1I2 RETN LNPEP SNX5 LRP1 RARS1 VAPA GCDH MAT2B TMSB10 TNIP1 PRDX5 PTPN6 LBR EIF4H SLC25A5 AARS1 EHBP1L1 PSMC3 ITGAM NDUFS3 EZR CCT2 H2BC13 AP2S1 CCDC25 BABAM1 CBR1 HTT QNG1 DAPP1 TARS1 GNS OTULINL AHCY DHX9 DSTN KIAA0513 RPS4X TRIP11 NADK2 WBP2 GC SRP9 PDIA3 PIP4K2B HNRNPLL ARHGAP30 SYNE2 MAPRE2 STX3 EIF3E SRP54 CARHSP1 RAB5A SMC2 GMFB GABARAPL2 FDPS CCNK CAPNS1 PRPF19 MOSPD2 GFM1 CCS SETD3 LILRB4 PHGDH FBP2 RPSA B2M PRKACA GLIPR2 HNRNPC CLU PCBD1 CD101 RCC2 VAMP2 RAP1A SNRNP40 SMAP2 PSTPIP1 ADAM10 CNDP2 RPS21 STING1 MAP4 UNC13D PPP2CA PLCB2 VAMP7 SEPHS1 CCNY NUDC MYDGF MAGT1 IKZF1 VTA1 DNAJA1 MIA3 NUCKS1 NUDT5 PTGS2 MTDH POSTN DDRGK1 FKBP3 GCLC UFD1 GLB1 TSLIG3B NRDC UBE2K EIF3K RAB18 PGK1 ZZEF1 DCPH1 CDC5L CR1 ARHGEF6 UCHL3 GPI IDE TMED9 HLA-DPB1 SNX6 CD300LF ZMPSTE24 PTER GGH MATR3 RECQL RPS23 PAXX NUCB1 NAP1L4 SPECC1 GAK CUL1 NDUFB6 USP14 LIG3 PPM1F EIF2S1 PMPCA PSMA4 MIEN1 CPOX GMPS FTL SND1 DCTPP1 HSPE1-MOB4 PRP4K WARS1 UGGT1 HAGH MAT2A RPS7 HINT2 FABP5 RALY SLC25A10 RAB1B ITGA5 ATP5ME XRCC5 STX7 ALAD TM9SF4 IMMT SQOR BUB3 RTCB GIT2 TNFAIP2 RPL10 NUP54 FN3KRP DCPS LONP1 HSPD1 ST13 ERP44 CORO7 PPP2R5A PPA1 DCTN3 SNRPD3 F13A1 ACAA2 SF3B1 SKIC8 G3BP1 DDX6 NUCLEOLIN ARL8A AP1B1 RPL38 ITIH2 LOC102724023 RWDD1 CARM1 IMPDH2 MTPN PSMD3 PSMA2 TAF15 NANS KARS1 S100A9 IST1 NID1 SF3B6 QARS1 STAB1 DPYD TMOD3 PFKM HSPBP1 COPB1 ACTR2 LMAN1 PSMA6 NCF4 PDE6D NDUFV1 CIAO2A PFKL TXNDC5 GALK1 IL1B ADA2 STOML2 PLCL2 PSMD2 HPX GNB1 NCSTN PPT1 YARS1 NCAPG RPL17 MSRA HYPK SYTL1 SNX2 SEC11A SNX27 BCLAF1 DNAJC13 BST1 USP7 USP8 ARPC5L STEAP4 VRK1 ERO1A DCK AP2B1 PRMT1 MACF1 CCT4 PGGT1B PSMD7 IKBIP CLPB KHSRP RAB11FIP1 ACTB CYBB GCA DDX19A SERPINC1 PRPF38B BROX NAIP OGFRL1 HMGB2 SART1 PLD3 PTBP1 APRT PREP SERPINB2 STAMBP BTF3 PAFAH1B2 ALDOC TBC1D5 COMMD1 BASP1 AKAP8 CRKL ASRGL1 SNW1 GCN1 CD2 TTC1 ABCE1 CHORDC1 RPLP1 LRPPRC AGO1 CS CNPY3 CDKN2AIP RTN4 COPG2 ABHD10 VARS1 TBC1D15 RPL18A UBR4 HDGFL2 NUP214 DNAH5 APEH PRCP BOD1L1 TMSB4X VBP1 CTSD RPL9 ACAD9 WASHC2A SEC13 NOP58 CAB39 USP5 UBXN4 CTSH RBMX KRT5 SCAF11 PPP2R2A RAB2A TAOK3 HCFC1 PEDS1-UBE2V1 TRAPPC12 RCN1 CTTN SPCS3 EIF3H TRAPPC3 TMPO RNPS1 RRM2B SHMT1 FASN SYPL1 GCHFR SNRPF PQBP1 RBM10 SUB1 ERAP1 MAP2K1 API5 QKI KIF2A TMBIM1 VPS11 P4HB ACBD3 AIP EIF3C PSMB1 ATP5MJ SELL CSTF3 RTRAF ADRM1 PPBP COPS4 ATP6V1D ACSL3 ADPGK RPS26 MANBA GM2A MSH6 NCLN RP2 RPL19 PDCD6 PSMB4 SOD1 FUBP3 MYO9B PPP4R2 CD55 DNMT1 LZIC C4B RPS19 SIPA1 NDUFS5 LILRB1 AAMP PSMB9 RTN3 ANXA3 PRPF3 CRYL1 WIPF1 SLC3A2 RAB1A AP1M1 AGTRAP NDUFA2 PSMA1 RAB7A GLYR1 TPMT RTN1 STX18 THYN1 SMC4 LRRK2 MDH2 PARVB CPSF3 CUL4B GMFG AIMP1 HNRNPH1 PTGES3 TMOD2 IPO5 FGA MTHFD1 RAB5C BANF1 CPM CPSF1 LPGAT1 TBC1D2 RRBP1 LGALS3 UCHL5 MGST3 AP3M1 NADK UQCRC1 COLGALT1 ARL6IP5 NDUFA5 ATP5F1D SEC23B RPL23 VWF EXOC3 NME1 IVD SART3 U2AF2 TPD52L2 ARHGAP1 TUBB1 ROCK2 WDFY1 LMNB1 HP GSTM1 SUCLA2 HLA-DRB1 UBE2G1 ACTR1A TAGLN2 RPL27A PSME3 GYG1 SMC3 GIMAP7 ANXA11 MTM1 LSM14A YKT6 GSTO1 NDUFS6 ETV6 LILRB2 CAPZA1
